Source: Rummagene, which extracts columns of genes from supplementary tables. Genes are given as human symbols even where the study used another organism, and not in the table's order.

Genes (122): ADM AFP ANXA1 APOE BMP2 BMP7 BMPR2 BTC C3 CA2 CALR CCN2 CD59 CD70 CDH13 CHI3L1 CMTM3 CNTFR COL1A1 COL1A2 COL3A1 CRLF1 CTHRC1 CTSH CX3CL1 CXCL12 CXCL14 DEFB1 DKK1 DKK3 EBI3 EDN1 EDN2 EFEMP1 EGF EGFR ENPP2 EPO FBN1 FLRT2 FLRT3 FRZB FSTL1 FSTL3 GAS6 GDF15 GDF6 GPC1 GPC4 GPC6 GREM1 GRN HBEGF HMGB2 HMOX1 HSPA1B HTRA1 ICAM1 IGF2R IGFALS IGFBP1 IGFBP2 IGFBP3 IGFBP4 IGFBP5 IGFBP6 IL13RA2 IL33 IL6 KLK5 LAMA1 LIF LMCD1 LTBP2 MERTK MYOC NBL1 NGF NOG NPPB NRG1 NRP1 PCSK1N PLAT PLAU PPFIBP2 PTGIS PTN PTPRR PXDN RAMP1 RELN S100A11 S100A13 S100A4 SCG2 SDCBP SEMA3E SERPINE1 SERPINF2 SFRP1 SFRP2 SFRP5 SOSTDC1 SPARC SPOCK1 SST SULF1 SULF2 TGFA TGFB2 TGFB3 TGFBR3 THBS1 TIMP1 TIMP2 TSKU TTR VASN VEGFA WNT5A WNT5B
Column: pone.0130379.s005.xlsx-High_vs_Low_density_D35-Unnamed_8
Caption: False Discovery Rate (FDR) < 0.01. We found 122 genes that met this criteria (**S1 Table**)  Table containing list of genes differentially expressed between high and low density cultures at Day35.(XLSX)  Click here for additional data file

Paper: PMC4488273
